Paper: PMC6934268
Source: Rummagene, which extracts columns of genes from supplementary tables. Genes are given as human symbols even where the study used another organism, and not in the table's order.

Column: pgen.1008501.s007.xlsx-S3_Table_DIRC3_DEGs-S3_Table_DIRC3_regulated_genes_FDR_5
Caption: a 5% false discovery rate (FDR)) compared to a non-targeting control (Fig 4A and **S3 Table**)  DIRC3 regulated genes (FDR 5%).(XLSX)  Click here for additional data file
Genes (1500): MMP8, SSNA1, ZNF121, POLR2A, TMEM98, SNRPB, NXN, SELENOO, SERTAD4, YWHAE, AP5Z1, RNF213, GARIN1B, TMED3, SHANK2, STK32B, SLC31A1, MAMDC2, GADD45GIP1, LRTM3, SLC25A26, PCF11, PIEZO2, TOR1AIP2, SH2B1, SPRING1, CTDSP1, RAB11FIP4, CSRNP1, PSMC3IP, ENTREP3, PABIR2, NDUFS1, KCTD13, GPAT4, FBXO32, KLHL42, QPRT, COA1, SLC5A2, TMEM150A, LOX, DNALI1, MPC2, CNTN2, NCOR2, AHR, XYLT1, B4GALNT3, GPR155, AP1S1, SCARB1, ALKBH7, KLHL29, MASP2, ESAM, RXYLT1, TASOR2, ZC3HAV1, GNA12, BRD8, DNER, TMC6, ARFGAP1, PADI6, THEMIS2, RPS15A, MMP14, C8G, LRP1, RLF, SLC2A4RG, MAP4, RAB38, SNRPN, TMED9, MPDU1, MME, CHRNB2, RILPL1, CIAO1, DRG1, HMG20B, TLE5, LMO4, ANAPC2, MSH4, LRRC58, EXTL1, HSPA4, TRIM63, GIGYF1, KIF19, AURKAIP1, WDR81, C20orf204, STARD3NL, NUP155, PFKFB2, NCS1, RUFY1, HSPA5, NDUFAF2, GCC2, ANKRD40, AMZ1, ITPR3, LYL1, PSAP, H1-10, FOS, PCGF5, COPZ1, ANTXR1, TPST1, CHRM4, CUL3, CKAP4, MGAT4B, TRIM58, IDI1, STK32A, TUBGCP6, ZNF579, PIN1, XXYLT1, STOML2, FAM20C, SGSH, GMEB1, KIRREL1, ARPC5, SYTL1, ALPK3, PCSK1N, MAPK1IP1L, RASAL2, CPD, FZD7, TAF12, FAM114A1, METRN, VWCE, ZNF703, GPNMB, GPR176, ZNF35, INAFM1, NSRP1, PDIA4, ANAPC1, RAB11B, ITFG1, FBXW4, HDGF, TMSB4X, RNF114, TKFC, MACROH2A2, ORAI1, PSMA7, GUCA2A, SLC10A1, METAP1D, RC3H2, THAP4, ZNF654, GLB1L3, SMC3, WSB1, MRAS, RSAD1, CEP350, CPT1A, ITGB3, PHLDA3, MED28, MCC, TENT5C, EIF4E2, DISP2, EP300, TRIM33, SYNGR1, HOXB4, LRAT, DHX36, PCDHGB3, PKD1L3, CLK3, ZNF197, NCBP2AS2, C1QL1, SF3B3, AFAP1L1, TRAK2, ID4, OSTM1, AGPS, STAB1, FMN2, CRIM1, DDX3X, FAM209B, LOXL3, PGP, WFIKKN1, TPM2, RAB26, RHBDF1, GRIN3B, STK10, CD82, CMYA5, ARFGAP3, EPB41L1, SPTBN5, IFNAR1, ZFAND6, SACK1E, S100A1, GNG7, VSIG10L, DLX1, IVNS1ABP, AJM1, CCDC9B, FKBP1C, CTSZ, SORCS1, SAP30L, LRP8, FSTL1, TUBA1B, ZNF829, GRN, PAFAH1B2, ACTL7B, TESK1, PADI3, CTNNBIP1, TMED10, DCK, BLOC1S4, WDR43, IFITM10, ACTG1, CTSH, JMJD6, TXNDC5, POLRMT, DCUN1D3, STK39, ZNF695, ARFGEF2, PLD6, BCL2A1, CLDN15, GGA2, STPG4, PLPP3, TRIB2, HOXD8, PPEF2, PPP1R15B, TRIB3, PCNX1, ATP5F1B, FHIP2B, BMI1, SCML4, CDCA4, HCFC1R1, RMND5A, CCDC124, PEX26, TRAF3, SUPT16H, FBXO44, CHM, ERO1B, NDN, WHAMM, ARL10, PCLO, RFNG, CDC42, SRSF3, H2BC12, RAB15, DNAAF5, RAB3GAP2, LRPAP1, CEBPD, RBSN, DIS3L2, VIM, SLC33A2, ARPC1A, ENTPD4, FOXD3, PIGX, CFAP141, NBL1, FAF1, OTUD3, ZNF555, CTPS2, PPP3R1, CIITA, PKDCC, TRARG1, RRN3, GIPC3, WIPI2, SET, NDFIP1, NFIC, TBK1, SLC22A1, DGKQ, FAM209A, EXT1, RNF130, ADGRG3, HIBADH, TMEM9, CST3, GPR160, CFL1, POLR1D, RIMOC1, TSC22D2, HSBP1L1, IRF4, HSPB1, KCP, CHD3, GLB1L2, PCOLCE2, STOM, E2F2, HRNR, ANXA5, TUSC1, FOXD4L4, ENPP1, INHBC, SLC27A1, PKM, CEP68, RAB11FIP5, PLPP2, SACK1C, FAM156B, LSG1, GPR151, CAVIN4, CXADR, TACR2, SKI, ESR2, CAVIN1, TECTA, CCDC74B, PLA2G4F, TCFL5, COL27A1, CCDC74A, CTSD, NUDCD3, PSMB6, HOXB5, TRIM59, KRT75, GNB1, TMEM39B, TMEM86B, HAGHL, MYDGF, ARHGEF17, HMOX1, SPON2, SDCBP, SHH, PRDM4, MSI2, SULT1A3, RFTN2, RGP1, E2F1, LOXL2, CXXC5, SLC26A2, FADS1, ZFTA, TAS1R3, LRIG1, RRP7A, ZNF547, FBRSL1, SATB2, PHGDH, PPP1R14B, PCBP1, PYCR1, D2HGDH, PRKCE, TUB, SAMD4A, ERGIC1, PDCD5, CXCL1, VHLL, IKZF4, SLC2A10, FAM89A, CUL4A, GTF3A, PRKAB1, YWHAZ, ZNF595, PDPK1, RMC1, TRIP12, SLC30A1, RPS2, ZFPM1, DYRK1A, SPPL2A, ZNF846, ANKRD40CL, GPR55, TIMM50, TCF7L1, NTSR2, ATP6V0D2, PSMD12, RAD51C, FAM171A1, FOXJ1, SF3B4, SLC10A5, SPACA4, PKNOX2, SPATA20, UBE2E3, SFRP1, HYCC2, DRC1, SLC8B1, SPMIP3, LDOC1, AKR1A1, CBX7, MTPN, PDE7A, BCL2L11, SDF2L1, COASY, GCLM, BRD4, HEXB, CORT, SPATS2L, HP1BP3, ABCG8, AGL, HIPK2, ZGLP1, DDN, GAA, GSTO2, KIFC2, HOXB2, OAF, LYST, UBASH3B, ASGR1, ARHGAP29, LMNTD2, NARS2, ERI3, CALM2, CCDC71L, CSGALNACT2, FOXD4L1, CENPT, CHRNA7, CD2AP, SLC22A14, FUT7, PHACTR1, H1-2, ENDOG, C2CD2, MTG2, RDX, MRPL41, EIF3M, B4GALT7, TEKTIP1, FAM13B, LPCAT4, SCAF1, METRNL, ADAMTS17, NCKAP5L, RRP1B, SLC30A2, MAP3K1, RTL6, FNDC10, APBA1, CACNG4, ART1, RALY, KCNAB3, GPR135, HERC1, POP1, PYGM, LEMD2, CCZ1B, B3GALT6, TUBB1, ARHGEF4, NCK2, GARIN4, PPP1R9B, HES2, PDLIM4, ABL1, RAB1B, VPS39, H3C15, MAPK6, RAC3, SUSD6, C11orf24, PNKD, LAPTM5, SNRNP48, PBRM1, RPN2, RASL10B, RBM39, STMN3, CREG1, RTL8C, TCF25, GUK1, CLK2, CGGBP1, KMT5B, HDAC4, PRLH, ZNF614, PTPRG, DFFA, SLC45A2, NT5DC3, IQGAP1, ZNF761, PATL1, NANOS1, LYPD1, CFLAR, ANKS1A, PRTG, NPR2, NPEPL1, BOD1L1, ZNF853, NUCLEOLIN, UTP25, GALNT12, RBFOX2, MAGEA3, HELZ2, CCDC85B, KBTBD11, POGK, ARL6IP6, ANKRD27, CHST12, SEMA4F, GPR137B, NBPF15, CEBPE, GLRX5, MIEF1, PTMS, FBLL1, UBE2Z, TCIRG1, MPRIP, COL9A3, G6PD, MEMO1, EML3, CCDC89, NOL9, NR2F2, H4C15, DOCK1, GDF11, CCNP, ZMIZ1, PHLDB3, TRIM8, LHPP, SLC17A9, TMED6, APOLD1, QRICH2, RANBP10, NPPB, MT-ND4, MR1, MELTF, DNAJC3, SV2A, NAGLU, EPPK1, TRA2A, MLPH, CHD1, LRRN4CL, DDX5, H3-3B, GARIN1A, MESD, SLC20A1, NEFL, KAZALD1, CGN, ATF5, CMBL, NPIPA1, H2AJ, RRAGD, GRK7, RBM34, RNF44, MTLN, VAX2, GDF7, LMTK2, GPR37L1, SHB, ABHD16B, MED13L, P4HB, DBX1, ODC1, CTDSPL, CHKA, TNFAIP3, B3GALT1, H4C8, CRYBA1, RBAK, ATP6V1C1, ATP1A1, AMY2B, CIB1, RBM25, ACTN1, PHKA2, PXN, BAMBI, ABCE1, AQP5, CHAF1A, RASA1, WNT4, SEMA6A, DRD4, TLNRD1, AVIL, RNF207, TARBP1, CCDC144A, GDI1, KCTD5, HMCN1, PODXL2, MARCKSL1, MSANTD3, PIK3R2, MYL5, SLC5A4, GOLGA8A, ESS2, SNAI1, WDR83OS, KLB, EVA1A, POLR1A, ZNF432, FKBP14, TMEM131, TEPSIN, SCUBE2, TMPO, PKN3, XPO6, MT-ND1, RBBP4, CNP, GNAO1, FAM120A, EXD3, CREBZF, TIMP3, H2AZ1, SAT2, RBBP6, SLC16A3, WAC, DENND2D, CARD19, TMEM158, C19orf73, TUBB2A, CCL18, RSPH9, CTU1, LPCAT2, LSMEM1, MESP1, COL20A1, NAGA, CPT2, SESN3, RPL37, TMEM87B, SCARF2, NPC1, NOP58, GPR25, LCT, RANBP2, PSMA5, SEMA5A, KLF15, PHF7, EID3, MGAT5, CAPN15, ARF3, SPTBN1, ZSCAN21, FMNL2, MICAL3, CLEC18B, BHLHE40, KLHL10, LRRFIP1, MRPL57, SREBF2, ACADSB, UCN2, STAR, DHX9, H2AC18, EAF1, GLTP, UBP1, GYPC, PEAK3, PSME2, CHRNA10, CEBPB, YBX2, DND1, CLBA1, XPNPEP3, FNTB, PABPC1L, SEMA4C, AP2A2, LGALS3BP, ZFTRAF1, ACTR1B, MGAT2, CHST11, ZCCHC14, GRM2, PRKD2, WNK1, IQSEC1, RRH, FAM43A, RPS4X, CD81, TGS1, KPNA6, PDRG1, ERRFI1, PPP1R3E, RNF144B, ZNF451, TRIM2, FOXD1, CHL1, ZP1, AOC3, ARGLU1, RAB13, H2BC21, TMEM81, SFSWAP, ARF6, SLIT3, FAM177B, PAF1, SPACDR, NUTF2, NPTX2, SDC3, TMEM160, CTXN1, CALM1, LENG9, NRAS, RYK, ATG14, TINCR, TBX2, SLC25A16, FTSJ3, PIH1D1, SEMA3B, CCDC50, MUC3A, ACOT7, KIAA1614, TTYH3, TWIST1, SNORC, FNDC3B, GJD4, CNKSR3, LPIN3, KRT79, KMT5C, ASPNAT, EYA4, MAP2K5, TRA2B, GM2A, UBXN2A, RGS9BP, HOXA3, RFWD3, OAS3, MCL1, MED13, MILR1, CYP2U1, RPL15, VSTM5, TRNP1, IHH, PGAP6, TMEM129, SLC27A3, CLEC11A, TIMP2, BEST4, TMPRSS13, SPINK1, SLC9A5, ZMPSTE24, DVL1, EEF1B2, LGALS4, DDX21, EIF3F, RRAGC, UBXN11, ARSB, ANP32A, SOWAHC, BRI3, TMUB1, ZMYND19, GPC1, LPIN2, MAP4K4, KLHL18, SPARC, FOXD4L3, NOP53, MMP15, BIRC7, H2AZ2, ZNF430, ERFE, FADD, RNF215, PFN1, CUEDC1, HNRNPA0, PLLP, FOXD4, KIF5B, AGRN, MYO1G, CDC34, SIRPA, MAGEH1, MLLT1, NCKAP1, DTX3, ZC3H4, CLDN25, FRZB, ID3, RAB32, CSPG4, DNASE2, CDC42BPB, CSK, WDR97, EIF1, VPS33A, FCGBP, IER5L, ZNF2, RBMS1, TMEM59, FEM1B, RPS11, C10orf62, TMEM184A, NLGN2, FOXD4L6, C17orf107, NFIX, USP36, H2AC6, GTF3C4, GXYLT2, GLUD1, IGHMBP2, LEF1, GJC1, ZNF749, EID2, CLN8, TPPP, PTGER1, ABR, LONRF1, FZD2, PMM1, PRKRIP1, FAT2, SLC12A7, SH3BP4, TRAPPC10, LYSET, HPCAL1, UQCRH, LMAN2, PIK3C2A, MINAR1, ANKRD11, WDR3, OBSL1, RBM28, GDF15, TNFRSF14, STK11, BTN3A2, EFNB2, TRMT9B, SIPA1L3, RHOJ, AGO1, POM121, ADNP, ANKRD34A, MIIP, MFSD12, TAF10, LZTS2, PPP2CA, FAM167B, ATG16L2, MAP7D1, NT5M, LGALS3, CCR1, SRSF6, CDKL2, DCLRE1C, ASPM, ARRDC3, FBXL3, WWC3, SNX12, PLEK2, ISG20, TNNT1, PERP, RNF187, LATS2, MAB21L3, ACTN2, TOR4A, FOXK1, MAPK12, DNAJC30, CTHRC1, SLC25A37, H3C14, C1QBP, MROH2A, HNRNPDL, TACC1, RPL4, CDH4, POLR1B, MATR3, ATP4B, DDX56, SNX32, EMILIN2, IGFBP2, RAI1, SH3BGRL3, ADAM30, ZFR, MMP17, EFCAB8, ERCC2, ACOT2, CD79A, ARPC3, MPHOSPH10, CNOT7, HES6, SLC25A34, MSC, BANP, MINK1, UBE2G1, PTP4A1, YBX3, GTF2I, ABHD12, MALSU1, KIAA0930, TNK2, CDK16, CHST2, DNASE1, TAOK1, C5orf47, AATF, ENGASE, NEDD4L, FGF18, PLAAT2, EXOC6B, SLC35E2B, MIS18A, PURB, MAGEF1, FBXL7, MANSC4, CATSPERT, DCAF4L1, CCDC150, DUSP10, EVI5L, MRGPRX4, INO80D, SLFN5, ZKSCAN1, BCHE, IRF2BPL, MAST1, KCTD1, CABIN1, P4HTM, MEA1, RPL22, SOBP, COTL1, MARVELD1, HOOK1, IL17C, HARS1, TMCC2, DYNC1H1, LSM14A, SFN, SNRPA1, MAGED2, PDXP, GAS1, SRRM2, SP100, FMC1-LUC7L2, TAFA5, CCN2, ROCK2, HRH3, S100B, STK25, LIMD1, PYGB, SF3B5, JUND, ASB1, PDZD2, NOTCH1, HK3, PPP2R5A, SDC1, GSTK1, CLDN1, SPRY2, MAP3K2, GGA1, RXFP3, LYPD3, MARCKS, DDIT4, NLRP1, MAGI1, FBXO2, L3HYPDH, SPON1, ZBTB11, SLC66A3, NOVA2, MAML1, KPNA1, MET, SUSD2, SUOX, PDE12, RMI2, RDH13, MT-CYB, YRDC, YKT6, FAM171A2, WTAP, CXCL8, NDUFB5, H2BC9, PSMB2, DUT, PCDHGA8, GRAMD2A, DERL2, TADA2B, MTF1, PRKCB, NRTN, CLCN5, PDCD7, PHLDA2, NPAS2, SGK1, ADCY2, MAP1LC3B, CSNK1A1, NUP50, ZFAND3, KIF7, NEIL1, TUT1, DOCK5, MAPK8IP2, SCRN2, SCARB2, SLC1A4, CAPNS2, ITGB8, NACAD, STX11, USF2, MARVELD2, DAGLB, ZNF773, EPAS1, VPS26C, SLU7, DMAC1, SRSF9, MAP3K13, APEX2, HIGD1A, PDS5A, EID1, SRSF1, ACTN4, SLC25A2, ICAM1, IRS2, ARHGEF37, FXYD3, NCLN, RCN3, PDIA2, UFSP1, CSNK1G2, CCDC85C, LAMTOR1, RAB29, LENG8, EEF1D, FAF2, SCD, OTUD4, RUNX3, ARMS2, SELENOI, CALM3, ZNF428, SERPINC1, UTP20, TBC1D16, HINFP, UBTD1, NABP1, DNAH17, SARAF, APOE, ATF4, KAZN, H4C14, ID1, YEATS2, PPP2R3A, POLR2E, DPP8, ILF2, CAPZA1, HELZ, ZFP91, STX3, GPBAR1, KCNAB2, ITPK1, UST, STAB2, CTDP1, JUN, SMO, ARFGEF3, ADAM23, CCDC78, SLC38A10, SAMD5, BTG2, TMEM268, CNST, TMEM245, ITIH6, IAH1, NPDC1, FAM168B, DIPK1B, SYT11, NUFIP2, DHPS, TBR1, CA12, DNTTIP2, AMN, HOXA2, SNTA1, TMEM203, GPR157, TULP4, DEDD2, H2BC15, SLC38A2, KLHL17, PPP2R5B, PMP2, FARP1, NPIPB11, RNF169, SKIL, CDC42EP3, PPIE, MBOAT2, PSMD13, ACVR2B, DCT, ADD2, STK32C, ADAM9, PPP1R14C, PCED1A, TGFB1, SGPP2, PPP1R15A, KLF12, MUC6, MDN1, ZNF850, ITGB5, SQLE, LRRC66, CST2, PCBD1, P2RX7, STXBP6, CASTOR2, RHOQ, CDK5R1, ISM1, SNX8, LCOR, IFRD1, VAPA, ABHD12B, CA8, RAPGEF1, CHD2, HHEX, C1QL4, CCNL2, FSTL4, CHSY3, LRRC45, JADE2, OXLD1, SLC12A5, RHPN1, ENOPH1, CFAP20DC, GEMIN4, SLC17A8, MICOS13, UBE2D3, NBPF20, TYR, SLC22A13, B4GALT2, BIVM, NECTIN2, TOM1L2, LBH, NOTCH2, MTO1, NR2F6, SLC67A2, TCAP, MAF, NCAM1, UBE2H, AFF4, MSL1, IQGAP3, UBALD2, PRELID1, TULP2, NGRN, WDR38, DENND4B, TMEM201, SLC35G5, SLC2A9, MMRN2, NIPSNAP1, LRPPRC, MAK16, ENHO, RPS24, ZBTB6, SLC39A13, SF3A3, PEG10, GPM6B, PCDHGC3, PITPNC1, AKT2, PAK2, RASA3, ENTPD6, TAB1, KHDRBS3, GRAMD1B, TOR3A, CEBPZ, MACROD1, DTNBP1, TRPM1, UBA52, LAMC1, CHPF, NAT14, MMP21, HOXB9, DST, LIX1L, TDRD12, SPPL2B, LRCH4, SLC25A42, GLS, POMK, MICOS10, MPLKIP, SLC2A1, RHPN2, CTC1, CHST3, GOLIM4, YPEL2, SLAIN2, PPHLN1, CCDC116, SLC2A5, TRIM44, CAMK2N1, C2orf66, FKBP10, CTLA4, COA5, RSL1D1, ZNF326, ELL3, NAPA, GPX1, DHRS7B, UNC13D, ORAI2, AIFM2, STK4, FASTK, GPI, KCNC1, GATC, GGT7, SPP1, PRR18, PRAME, KCNK9, PRKAA2, KBTBD2, EDEM1, STT3B, QSOX1, OTUD7B, ABCC5, BAIAP2L2, APCDD1L, THRA, NDST1, EIF4A1, SLC22A23, PPP1R35, MRPS21, SPRED2, NRBP2, PTDSS2, NBPF14, ACOT9, ADRM1, LRATD2, ZCCHC24, KIF1C, COXFA4, RASEF, EIF3B, TUG1, C15orf61, KCNV2, RNF167, FZD9, ATRAID, SERTAD2, PKDREJ, RIT1, CCDC154, H6PD, MAP3K11, WDFY2, RBM33, NUP58, PMS2, ADCY3, GPR153, NDUFS6, ABLIM3, NBPF1, NUDC

Column: pgen.1008501.s008.xlsx-S4_Table_IGFBP5_DEGs-S4_Table_IGFBP5_regulated_genes_FDR_5
Caption: 557 differentially expressed genes (5% FDR) compared to a negative control (Fig 4B and **S4 Table**)  IGFBP5 regulated genes (FDR 5%).(XLSX)  Click here for additional data file
Genes (456): H6PD, ZIC5, STK17A, SGPP2, SLC22A15, PLPP6, PSMD12, C20orf204, ARHGDIA, IDI1, ZCCHC24, SCAF1, H2AX, CAV2, DNAJB6, MAGEH1, POLR2A, DIP2C, EXT1, CST1, LIF, NOTCH1, BCL9L, PMAIP1, BTN3A2, MAP3K13, ITIH6, SRM, DYNLL1, KLF15, DGKI, LYSET, CTSH, FOXK1, NCK2, IDH2, SPEN, ST6GALNAC2, H2AJ, SLC15A4, C1orf21, PLD3, RIPOR2, CFAP20DC, ISM1, NRBP2, MYLIP, RLBP1, FAM89A, ANKIB1, RPL22, SPATS2L, CREG1, RECK, PDK3, INSYN2B, FADS1, SIRPA, ARSK, NKAIN4, PPP6R1, SACK1H, FN3K, VAMP5, MAGED2, CSPG4, LDLR, RPS23, MAP2K6, PIKFYVE, UNC5C, ATP10B, EMP1, SUPT6H, ATP6V1C1, SFSWAP, ABCB5, MMP17, RIMS3, ACVR1C, PFKFB2, UBE2H, LONRF1, QSOX1, ZNF208, EVI5L, SPARC, TTC9, NIPSNAP1, CST3, EMB, PDGFA, NGFR, ADAM23, CBX7, KLF4, MGAT4B, NSUN4, SNTB1, TFB1M, SFRP1, LYST, BCHE, SETD1A, SPNS2, SNTA1, LHX4, ATAD3B, SLC66A3, SDC2, PELI2, HPCAL4, RPL37, PCYT2, DDIT4, RAB26, MT-ND4L, RCAN1, MIB1, WDR41, BAIAP2, TRNT1, SEMA5A, TMCC2, BRD4, SIK1, MVD, RAB38, PRKCB, STK32A, XRCC6, ATF5, HDGF, NES, SHC4, NUP50, CD63, RPL9, C6orf89, APOLD1, SNAI1, MREG, NBL1, ZDHHC18, SLC2A11, TAF10, RUNX3, RMI2, MEPCE, SGCD, HRNR, TMEFF1, MT-ND1, NIPAL3, MCMBP, TRPM1, ADD3, NARS2, SLC66A1, STK10, TNFAIP3, TRAK1, MIMS2, PGAM5, HSPG2, COL4A2, MAP4, PNPLA3, TMEM201, ADAMTS1, SULT1A4, SPRING1, ZFTA, IVNS1ABP, PPHLN1, TRMT9B, MAP4K4, PTPRJ, SDC3, KLF2, FGF14, LRP1, GNG13, RBFOX2, HPCAL1, CYB561A3, TGFB1, LPIN1, PDE6D, LONRF2, MDGA1, PPP1R14B, GM2A, LRRC4, NEURL1B, SF3B4, PLXNA2, HABP4, SQSTM1, MAGI1, NOTCH3, MT-ATP8, RFX1, ZFP36L2, OTUD7B, MSI2, FAM171A1, PFKFB3, METTL9, BCAR1, CHD3, HNRNPH1, PNKD, SDC1, CAPN15, SCML4, AHNAK2, AFAP1L1, SRGN, APOE, SNAPC4, LAMC1, GIMAP2, SPHK1, ARL15, HEXIM1, MAFG, YPEL2, TMEM242, PCDHB15, B3GALT5, PCSK4, SQLE, RPRD1A, XRN1, SORCS1, JUNB, MBD3, PNMA2, TLE5, TPST1, DUT, SFPQ, MT-ATP6, FAM171A2, IGFBP2, TMEM163, ITIH5, NLGN2, MTLN, JUN, BIRC7, RNF152, ZNF595, TMEM223, GPR37, ACOT7, OGA, SF3A2, ACTR1B, H2BC9, APCDD1, SLC25A36, DENND11, KAT2B, NABP1, NCS1, EIF5, TSPAN7, MARCKS, TNKS2, RILPL2, TARS3, ITPR2, SGK1, PARP14, NRN1, LRRFIP1, GPR155, FKBP14, EIF1, PMP2, PLEKHH2, RPS3, PITPNC1, UST, YBX2, SCARB1, LRFN4, PDE11A, SLC7A5, PCOLCE2, BLOC1S3, MLPH, NRTN, TBL3, MR1, HECTD2, ACTN4, FAXDC2, EXOC6B, TYR, BTN3A1, SNX9, CLN6, NR1D1, GDF11, PRR22, CRLF1, ACSL3, PPP1R14C, ADRA2C, RHBDD3, MT-ND2, PLCL1, ENGASE, TIMP2, FBXW4, CDH1, HIPK2, NENF, RFLNB, QPRT, DCT, SESN3, FAM167B, POLE4, H1-0, ZNF703, CHL1, LAMA5, LOXL3, GPM6B, TMEM11, RBM28, STXBP6, CMBL, ADCY2, ANKRD27, IRF4, GRK6, SEMA4F, TMEM150C, CYP27A1, MAML1, ERVMER34-1, BMP8B, ZNF121, TOMM40, ZNF608, PDZRN3, XYLT1, ADGRA3, KCNMB4, DOCK1, LUM, AP5Z1, PPP2R5A, FBXO7, P2RX7, MOB3B, CNIH3, TUBA1A, DIPK1A, VSTM2B, SH3GLB2, CIAO1, SLC25A16, NUCKS1, NANOS1, MIGA1, FXYD3, SREBF2, DHCR24, UBL3, NFIC, STARD4, SLIT3, KIAA0930, GNG7, TXNDC5, POLE, FSTL1, TMEM158, KHDRBS3, MBOAT2, H1-10, ALDH1A3, TRIB2, CPTP, B3GALT1, NCKAP5L, SLC30A1, GLRX5, ARHGAP1, RPL13, LITAF, RNF144B, SLC6A8, IRX6, PRSS23, FAM114A1, WDR33, NAT16, FBXO2, ZC3H4, WDFY1, FBXL7, RPS8, FAM120A, CD82, BAIAP2L2, RAB6B, MT-ND4, NPTX2, FBRSL1, F2R, SLCO5A1, CLCN5, CLCN4, CRIM1, MT-CYB, GALNT12, MRNIP, FGFBP2, SEMA4C, JMY, PHC3, FLRT2, HIBADH, SCD, ERGIC1, PCSK1N, CD46, BCL2A1, BTG2, RBM38, MGAT5, CCDC144A, LSAMP, MAMDC2, SPTSSA, CDC14B, LYPD1, CADM4, NT5M, CPQ, CTNNBIP1, MAF, SLC2A13, GRWD1, KMT2D, LBH, ZHX3, PCDHGC3, C1RL

Column: pgen.1008501.s009.xlsx-S5_Table_DIRC3_IGFBP5_targets-S5_Table_DIRC3-IGFBP5_shared_target_genes
Caption: of DIRC3 and IGFBP5 regulated genes and identified 240 common targets (Fig 4C and **S5 Table**)  DIRC3-IGFBP5 shared target genes.(XLSX)  Click here for additional data file
Genes (208): FBXO2, H1-10, HPCAL1, FKBP14, PPP2R5A, MMP17, TXNDC5, TPST1, NLGN2, CTNNBIP1, SLIT3, ACOT7, TYR, DUT, LRRFIP1, GLRX5, PPHLN1, IVNS1ABP, MT-ND4, C20orf204, MSI2, YPEL2, OTUD7B, PPP1R14B, TRPM1, BRD4, B3GALT1, PCSK1N, GPR155, TMEM201, MAF, GM2A, UST, BAIAP2L2, FBXW4, CIAO1, SPATS2L, FSTL1, CRIM1, P2RX7, NPTX2, LBH, MAP4K4, EVI5L, MAGED2, APOE, PSMD12, NFIC, QPRT, ISM1, CREG1, TLE5, SIRPA, PCDHGC3, FAM89A, AFAP1L1, ZNF595, STK10, LAMC1, NRBP2, GDF11, MTLN, TAF10, NT5M, EXT1, NCS1, FOXK1, FAM120A, H6PD, SLC66A3, LYST, MAGEH1, KHDRBS3, SLC25A16, SDC1, MAP3K13, ZNF703, FAM114A1, HIBADH, SPRING1, MAGI1, ADCY2, LYSET, SREBF2, TMCC2, SESN3, ZFTA, HRNR, ACTN4, TNFAIP3, LONRF1, KLF15, BCHE, GALNT12, IRF4, QSOX1, RAB38, ADAM23, SFRP1, MT-CYB, RBFOX2, RNF144B, NBL1, CAPN15, ATF5, CTSH, BCL2A1, LYPD1, CCDC144A, MARCKS, NCKAP5L, GPM6B, SNAI1, SCAF1, HDGF, MBOAT2, SEMA5A, SPARC, ITIH6, PMP2, ZNF121, CMBL, SORCS1, CHL1, MGAT5, RMI2, ZCCHC24, APOLD1, TIMP2, PPP1R14C, BTG2, DOCK1, SCARB1, NANOS1, SQLE, SF3B4, STXBP6, SCML4, FAM171A1, RBM28, LRP1, FXYD3, STK32A, GNG7, TGFB1, CBX7, NUP50, CFAP20DC, SEMA4C, SGK1, EXOC6B, MGAT4B, LOXL3, FADS1, SDC3, ZC3H4, NCK2, DDIT4, SEMA4F, POLR2A, PNKD, NIPSNAP1, H2AJ, SLC30A1, RUNX3, CHD3, CSPG4, H2BC9, YBX2, ERGIC1, ACTR1B, SGPP2, NABP1, DCT, EIF1, MR1, TMEM158, ATP6V1C1, NARS2, SNTA1, HIPK2, MAMDC2, JUN, CST3, BTN3A2, UBE2H, TRIB2, AP5Z1, MT-ND1, CLCN5, ENGASE, IDI1, FAM171A2, CD82, PITPNC1, FBXL7, RAB26, RPL37, XYLT1, PCOLCE2, PRKCB, FAM167B, SCD, MAP4, ANKRD27, IGFBP2, NRTN, NOTCH1
